Paper: PMC4557935
Gene lists read by software from the paper's tables and supplementary files (Rummagene). Names were converted to human gene symbols, whatever the organism studied; row order is not kept.

Column: pone.0137461.s002.xlsx-Targets_of_up-regulated_miRNAs-Unnamed_2; pone.0137461.s002.xlsx-miR-20a-5p-Unnamed_1
Caption: and 136 intersected different target mRNAs for the significantly up-regulated and down-regulated miRNAs, respectively (**S2 Table**)  Predicted axonal targets of miRNAs.(XLSX)  Click here for additional data file
Genes (29): TMEM168, CMTM6, ELOA, STAT3, MFN2, RUNX1, SH3BP5, NABP1, JPT1, PITPNA, TWF1, PTPRO, RAD21, SQSTM1, MAPRE1, KPNA2, MAP3K12, MAP3K8, CMPK1, TXNIP, SERP1, PPP3R1, BICD2, ACSL4, AMPD3, PAFAH1B2, RBL2, DYNC1LI2, DNAJB9

Column: pone.0137461.s002.xlsx-Targets_of_up-regulated_miRNAs-Unnamed_4; pone.0137461.s002.xlsx-miR-132-3p-Unnamed_1
Genes (18): EIF4A2, CALU, JPT1, OLFM1, LRRFIP1, H2AZ1, PXN, ACTB, DYNLL2, GNB1, TSC22D3, ELOC, CSDE1, DNAJA2, H3-3B, ELF2, HNRNPU, VAPA

Column: pone.0137461.s002.xlsx-Targets_of_up-regulated_miRNAs-Unnamed_5; pone.0137461.s002.xlsx-miR-455-5p-Unnamed_1
Genes (7): TRAK2, HNRNPC, PJA2, GABARAP, CDC50A, CDKN1B, TOMM22

Column: pone.0137461.s002.xlsx-Targets_of_up-regulated_miRNAs-Unnamed_6; pone.0137461.s002.xlsx-miR-221-3p-Unnamed_1
Genes (13): NAP1L1, VAPB, ATP1B1, MAPK6, TLE3, TSC22D3, YWHAG, ARF4, GNAI2, CDKN1B, NDFIP1, PPP3R1, FOS

Column: pone.0137461.s002.xlsx-Targets_of_up-regulated_miRNAs-Unnamed_7; pone.0137461.s002.xlsx-miR-34c-5p-Unnamed_1
Genes (12): LDHA, ALDOA, ALCAM, SH2B3, NONO, ACSL4, ATG4B, THUMPD1, CYCS, ACSL1, CSF1R, PIP4P2

Column: pone.0137461.s002.xlsx-Targets_of_down-regulated_miRNA-Unnamed_1; pone.0137461.s002.xlsx-miR-148b-3p-Unnamed_1
Genes (17): TRAK2, UBE2D3, GPI, FBXO11, PPP1CB, RALBP1, MAF1, NPTN, GAP43, KLF4, SNX27, ALCAM, CDKN1B, ARL8B, YWHAB, ADAM17, DYNLL2

Column: pone.0137461.s002.xlsx-Targets_of_down-regulated_miRNA-Unnamed_2; pone.0137461.s002.xlsx-miR-144-3p-Unnamed_2
Genes (27): EMP1, UBE2D3, DEDD, BEX3, ACSL4, WSB1, TSPAN3, EIF5, PTP4A1, PNRC1, CRELD2, SLC25A3, ATP1B1, IDH2, KPNA1, IGF2R, BICD2, RUNX1, HSP90AA1, VPS4B, BECN1, GSPT1, PPP3R1, NR3C1, MAP3K8, SUMO3, MAPK6

Column: pone.0137461.s002.xlsx-Targets_of_down-regulated_miRNA-Unnamed_3; pone.0137461.s002.xlsx-miR-27a-3p-Unnamed_1
Genes (32): GSPT1, HMGCR, ADD1, YWHAB, VPS4B, NXF1, DYNLL2, ATF3, PPP3R1, H3-3B, BEX3, SERP1, VAPB, UBE2N, STMN2, HERPUD2, HSP90AA1, BRD8, NFE2L2, EIF5, TGFBR1, RCAN2, CCNG1, EGFR, PRPF19, PPP1CC, NABP1, STK39, ARCN1, HMGCS1, WSB1, RUNX1

Column: pone.0137461.s002.xlsx-Targets_of_down-regulated_miRNA-Unnamed_4; pone.0137461.s002.xlsx-miR-326-3p-Unnamed_1
Genes (9): SLC5A3, TPM3, NONO, PPP2R5B, COPS2, HNRNPA1, PTBP1, CNBP, GPI

Column: pone.0137461.s002.xlsx-Targets_of_down-regulated_miRNA-Unnamed_5; pone.0137461.s002.xlsx-miR-186-3p-Unnamed_1
Genes (28): PPP1CC, RAB21, WIPF1, HEXIM1, PPP1CB, PSME3, EIF2S2, ARCN1, CREBBP, NASP, CAST, NABP1, SACM1L, DNAJB9, IL13RA1, SNX27, PABPC1, DEK, RAB11B, CTSB, TMEM183A, BLMH, CLTC, ACSL4, HNRNPU, BICD2, KPNA1, UBE2B

Column: pone.0137461.s002.xlsx-Targets_of_down-regulated_miRNA-Unnamed_7; pone.0137461.s002.xlsx-miR-206-3p-Unnamed_1
Genes (37): FN1, RAP1B, CALM1, ANXA4, YWHAZ, TAGLN2, AZIN1, PPIB, YWHAB, CLTC, ANXA2, SERP1, TPM3, MATR3, CDK9, ETS1, AKAP12, CDC42SE1, PGRMC1, ARCN1, DDX5, ARF3, PTMA, SDCBP, SOD1, PICALM, KLF4, HNRNPU, JUND, GDI1, HSPD1, YIPF5, TWF1, PLD1, NINJ1, CITED2, H3-3B

Column: pone.0137461.s002.xlsx-Targets_of_down-regulated_miRNA-Unnamed_8; pone.0137461.s002.xlsx-miR-138-2-5p-Unnamed_1
Genes (19): RCAN2, ZMYND11, BNIP3L, PTP4A1, SLC20A1, USP10, H3-3B, CTSH, GNAI2, PTPN2, ELF2, BTG1, LYPLA1, EFHD2, ARHGEF2, DERL1, MAPK6, SH2B3, DEK
